Paper: PMC6697086
Gene lists read by software from the paper's tables and supplementary files (Rummagene). Names were converted to human gene symbols, whatever the organism studied; row order is not kept.

Column: v1.xml-Table_1-Repair_gene
Genes (9): ERCC1, ERCC2, LIG1, MAD2L2, MUTYH, PNKP, POLD1, RAD54L, RUVBL2
